Paper: PMC8416908 (part 3 of 10)
Source: Rummagene, which extracts columns of genes from supplementary tables. Genes are given as human symbols even where the study used another organism, and not in the table's order.

Column: Table_1.xlsx-DEG_ATRX-Unnamed_93
Caption: study, we select the top 10, 20, 30, 50, 100, and 150 DERs (see **Supplementary Table 1**)  Click here for additional data file
Genes (69): PLTP, CABLES2, TAL2, FOS, SLFN11, MAPK13, KISS1, RBM27, PPP1R15B, HNRNPA3, EFCAB8, PHACTR3, TMEM115, MTUS1, MELTF, FOXF2, SEMA4D, INTS4, HAPSTR1, AZU1, NPAS3, LLGL2, PRR32, CCDC14, COL24A1, GALT, CLDN9, NMNAT1, NSMCE2, ZNF132, PPP1R42, OTUD1, A1CF, NAT8, G6PC1, MT1A, PTH, GK5, ADH5, CRYBB3, DYNC1I1, CPSF4, GCG, CHFR, SLC36A2, PTGR1, LCLAT1, CMTR2, WDR73, MATR3, MOG, FABP12, GEMIN5, GCNT1, REM1, SLC22A4, KRABD5, MAOB, CALML4, SLC25A21, AIPL1, SLC25A43, GRPEL1, ABCC1, SLC16A14, IRAK1BP1, TLL1, DNER, RMND1

Column: Table_1.xlsx-DEG_ATRX-Unnamed_94
Caption: study, we select the top 10, 20, 30, 50, 100, and 150 DERs (see **Supplementary Table 1**)  Click here for additional data file
Genes (73): TRIB2, CHLSN, RMND1, PLTP, ABCC1, MLN, PRICKLE3, CLCN7, LVRN, C18orf21, ARMC2, CMTR2, NMNAT1, PRR22, NAT8, CTSZ, NSMCE2, MELTF, SLC1A5, COL24A1, CCDC14, SYT1, EFNA1, DNAJC27, ADH5, FABP12, TAL2, POU2F2, CEP55, PC, ZNF132, CHRDL2, HIGD1C, LRRC55, SLC16A14, HAPSTR1, SLC25A43, MED1, PLXND1, KIR2DS4, NLRC4, SMPD1, PTGR1, PPP1R42, RAMP2, PTH, MATR3, ALK, GCNT1, TGFBR3L, SSNA1, CHFR, OTUD1, CCDC122, YIF1B, C6orf89, SAT2, AZU1, ZNF195, GRPEL1, SCHIP1, FAM194C, PSMF1, TP73, SMAD7, ADGRL4, ZMYM1, PHACTR3, INTS4, KAZN, CYB5R2, KRT20, PRR32

Column: Table_1.xlsx-DEG_ATRX-Unnamed_95
Caption: study, we select the top 10, 20, 30, 50, 100, and 150 DERs (see **Supplementary Table 1**)  Click here for additional data file
Genes (67): HNRNPA3, KRT20, TAL2, A1CF, PLXND1, SYTL3, UBE2D2, MELTF, DYNC1I1, DYNLRB1, FOXF2, PRMT3, SAT2, HCN2, KRABD5, TRIB2, PLEKHS1, MROH9, PPP1R15B, SLC25A21, G6PC1, PVR, PPP1R42, SLC22A4, DNER, MLN, ALK, AZU1, CTSZ, HACD2, KIR2DS4, NIF3L1, SLC16A11, CCDC149, ADH5, SLC15A3, RPS6, CEP55, FABP12, UBE2Q1, KAZN, INTS4, SLC25A43, LRRC55, GCG, PLTP, TGFBR3L, DNAI1, ABCC1, ADGRL3, CCT6A, PRR32, SMYD5, PALM2AKAP2, FANCL, SLC16A14, MAP6, HAPSTR1, CHFR, CMTR2, ARHGAP27, AIPL1, WDR73, MATR3, PC, SLC36A2, CCDC14

Column: Table_1.xlsx-DEG_ATRX-Unnamed_96
Caption: study, we select the top 10, 20, 30, 50, 100, and 150 DERs (see **Supplementary Table 1**)  Click here for additional data file
Genes (75): GALT, CLDN9, PEX5, PET100, NLRC4, KRT20, LIN28B, AZU1, SLC25A21, WDR73, MAPK13, REPIN1, TRIB2, EDDM3A, SLFN11, SPACA4, BLOC1S6, CCDC149, TLL1, IRAK1BP1, RFK, CCDC14, GCG, RAB25, SLC16A14, GLB1L2, PSMF1, OR10P1, DYNLRB1, ZNF132, KAZN, CCDC54, CCDC183, CCT6A, CMTR2, CLCN7, HAPSTR1, REM1, TKTL1, DNAI1, PITX2, PRMT3, OTUD1, MT1A, CD300LF, GRPEL1, SMYD1, COL24A1, PHACTR3, ZFP69, HNRNPA3, CTSZ, RESP18, KIR2DS4, PTH, BEX1, ABCC1, CACNB1, SLC1A5, MATR3, TAL2, APOBEC3G, SLC25A43, MAP6, GCNT1, NSMCE2, SPNS2, ADH5, LLGL2, OR52W1, H3-4, A1CF, SMAD7, GOLGA8R, KISS1

Column: Table_1.xlsx-DEG_ATRX-Unnamed_97
Caption: study, we select the top 10, 20, 30, 50, 100, and 150 DERs (see **Supplementary Table 1**)  Click here for additional data file
Genes (70): PLXND1, PPP1R42, RAB25, TGFBR3L, GCNT1, A1CF, ZMYM1, MTUS1, GALK1, OPN1SW, ZNF132, ST8SIA2, PHACTR3, ACAT1, GABRB1, LRRC55, CLDN9, GLB1L2, YIF1B, RMND1, SSNA1, HNRNPA3, ALK, PTH, DYM, CCT6A, C6orf89, FABP12, ZFP69, SYTL3, DNAJC27, FANCL, GALT, SLC25A43, GOLGA8R, ADH5, SLC15A3, OR10P1, WDR73, LIN28B, PVR, PLTP, G6PC2, SEMA4D, PSMF1, OTUD1, RBM27, GRPEL1, CCDC54, LINGO2, AZU1, HS3ST3B1, MLN, CMTR2, GCG, DTX3, HCN2, CRP, LIPI, CHLSN, DYNLRB1, TRPT1, INTS4, MAP6, OR52W1, CLCN7, FOXF2, SLC36A2, SLC16A14, GK5

Column: Table_1.xlsx-DEG_ATRX-Unnamed_98
Caption: study, we select the top 10, 20, 30, 50, 100, and 150 DERs (see **Supplementary Table 1**)  Click here for additional data file
Genes (76): CLCN7, H3-4, DNA2, DYNC1I1, TAL2, EIF3D, TGFBR3L, CPSF4, SMAD7, FANCL, INTS4, MT1A, NAT8, FOXF2, KIR2DS4, GALT, KRT20, SLC1A5, PTPRA, SLC15A3, HNRNPA3, SYTL3, BTBD6, SEMA4D, ZMYM1, LAMTOR1, TRPT1, RNF167, CX3CL1, CCT6A, STUB1, RFK, ACAT1, TRIB2, HMBS, MS4A2, TSNARE1, SMPD1, CHFR, PEX5, NMNAT1, CALML4, HAPSTR1, PTH, LIPI, ARHGAP27, MELTF, CCDC149, CMTR2, DAGLA, CD300LF, OR52W1, ZW10, PHACTR3, BLOC1S6, AIPL1, YIF1B, CCDC30, OR2B11, CABLES2, MLN, LVRN, TMEM132A, ZFP69, PET100, PPP1R42, UBE2Q1, PRICKLE3, ADH5, KISS1, TP73, SAT2, GOLGA8R, SLC25A43, NIF3L1, LLGL2

Column: Table_1.xlsx-DEG_ATRX-Unnamed_99
Caption: study, we select the top 10, 20, 30, 50, 100, and 150 DERs (see **Supplementary Table 1**)  Click here for additional data file
Genes (63): GALT, MLN, SLC25A16, PHACTR3, MATR3, CRP, ZNF132, EXTL3, GOLGA8R, IRAK1BP1, HCN2, KRT20, PRICKLE3, MELTF, CCDC122, SLC1A5, POU2F2, OR10P1, TNRC6A, AIPL1, SMAD7, WDR73, SPNS2, ADGRL4, SEMA4D, CHFR, DHX30, PEX5, HAPSTR1, PTPRA, ARHGAP27, DYNC1I1, TRPT1, PTH, OR2B11, CCDC14, FGF10, PLTP, CACNB1, CMTR2, INTS4, NSMCE2, ADH5, RFK, KISS1, SLC25A21, PPP1R42, SEL1L2, CCDC183, DYNLRB1, TAL2, SLC36A2, OR10V1, A1CF, FOXF2, ARMC2, G6PC2, CLCN7, LRRC55, GCNT1, ADGRL3, RESP18, GLB1L2

Column: Table_1.xlsx-DEG_ATRX-Unnamed_100
Caption: study, we select the top 10, 20, 30, 50, 100, and 150 DERs (see **Supplementary Table 1**)  Click here for additional data file
Genes (72): METTL8, DYNLRB1, PLXND1, FGF10, LIPI, CCT6A, ZNF132, KAZN, HNRNPA3, PTPRA, ZMYM1, PSTPIP1, PTH, DMAP1, SLC16A14, MELTF, CMTR2, C6orf89, A1CF, DYM, PLTP, CD300LF, MED1, PPP1R42, ALK, CLCN7, HCN2, ETDB, DEFA1, TRPT1, LINGO2, KRABD5, OR52W1, PRICKLE3, CACNB1, OTUD1, TGFBR3L, DNER, SLC25A21, RAB6B, PVR, CPSF4, ABCC1, LCN1, CCDC14, YIF1B, CLDN9, LLGL2, CHCHD7, NSMCE2, LAMB4, NIF3L1, FAM184B, GRPEL1, LRRC55, SH3RF3, MYPOP, INTS4, KISS1, SPNS2, MTUS1, HAS2, SMAD7, LCLAT1, ADGRL4, GCNT1, SBK2, COL24A1, SLFN11, BLOC1S6, HMBS, SMYD5

Column: Table_1.xlsx-DEG_ATRX-Unnamed_101
Caption: study, we select the top 10, 20, 30, 50, 100, and 150 DERs (see **Supplementary Table 1**)  Click here for additional data file
Genes (74): PVR, SLC15A3, POU2F2, PSMF1, IRAK1BP1, AKNAD1, H3-4, CCDC54, CHFR, ECH1, PRICKLE3, SLC25A16, ADH5, LAMTOR1, PEX5, RPS6, SMYD1, SLFN11, RMND1, SPNS2, HAS2, MTUS1, NAT8, SBK2, ARMC2, OTUB1, KDM1A, CYB5R2, CACNB1, NLRC4, ZNF248, CPSF4, CRYZL1, ZW10, FOS, DYNC1I1, CALML4, MAP6, CCT6A, SLC16A14, PCDHB7, RASEF, SLC25A21, GEMIN5, HACD2, LIPI, FOXF2, MELTF, SLC36A2, MGST2, ZMYM1, MOG, LIN28B, TRPT1, KAZN, GABRB1, ADGRL4, MSS51, AZU1, SLC22A4, FAM194C, SPACA4, PHACTR3, TGM4, ZNF195, SEMA4D, ABCC1, TOMM20L, GCNT1, DPP6, MED1, PIH1D2, APOBEC3G, SAXO6

Column: Table_1.xlsx-DEG_ATRX-Unnamed_102
Caption: study, we select the top 10, 20, 30, 50, 100, and 150 DERs (see **Supplementary Table 1**)  Click here for additional data file
Genes (71): G6PC1, PHACTR3, C18orf21, LIPI, CEP55, NMNAT1, RBM27, OR10P1, MS4A2, ZNF132, DNA2, NAT8, WDR73, YIF1B, SFRP4, FAM184B, PSMF1, PTH, DYNLRB1, ADGRL4, GRPEL1, NFE2L1, RNF167, CCDC14, HAPSTR1, HNRNPA3, OR52W1, LIN28B, NLRC4, MLN, PVR, ACAT1, SAT2, LVRN, KAZN, NAV1, FAM124A, MAP6, KCNB1, GOLGA8R, HAS2, MT1A, AZU1, PTPRA, DYM, FOXF2, H3-4, STX1A, PPP1R42, OR10V1, PCDHB7, SMAD7, MED1, COL24A1, NLGN3, GEMIN5, IRAK1BP1, BEX1, PLXND1, POGLUT1, PRR22, CMTR2, CRYZL1, DYNC1I1, SLC25A21, SSNA1, GGTLC2, CHRDL2, TRIB2, TP73, HYDIN

Column: Table_1.xlsx-DEG_ATRX-Unnamed_103
Caption: study, we select the top 10, 20, 30, 50, 100, and 150 DERs (see **Supplementary Table 1**)  Click here for additional data file
Genes (71): SLC36A2, PTH, UBE2Q1, GRPEL1, KAZN, ADGRL4, OR7A17, OTUB1, HAS2, LRRC55, EVI2B, CSTPP1, SMPD1, PRR32, PHACTR3, CBFA2T2, CYB5R2, SAT2, NLRC4, OR13J1, SSNA1, DYNLRB1, TAL2, HAPSTR1, CCDC149, PET100, DYNC1I1, CTSZ, TRPT1, CCDC14, MT1A, KIR2DS4, RFK, CACNG2, OR52W1, CPSF4, ZC2HC1A, CRYZL1, KRT20, G6PC2, PCBP4, MATR3, CLDN9, LCN1, LRRC52, COL24A1, G6PC1, CCDC54, MFAP1, SLC1A5, SMYD1, RMND1, FABP12, POU2F2, PCDHB7, LIPI, ABCC1, PPP1R42, GCNT1, TRIB2, TNRC6A, OR2B11, SBK2, RAB25, PITX2, HCN2, LIN28B, WDR73, NAT8, CHLSN, LVRN

Column: Table_1.xlsx-DEG_ATRX-Unnamed_104
Caption: study, we select the top 10, 20, 30, 50, 100, and 150 DERs (see **Supplementary Table 1**)  Click here for additional data file
Genes (68): FANCL, CCDC122, KAZN, PPP1R42, PHACTR3, ACAT1, UBE2Q1, PSMF1, CCDC149, DYNLRB1, OR52W1, OTUD1, PRICKLE3, NAV1, SLC16A14, IRAK1BP1, RBM27, MSS51, TP73, PLTP, CLDN9, ABCC1, AZU1, CCT6A, GCG, DNA2, REM1, KIR2DS4, SPACA4, CCDC14, DYNC1I1, SETBP1, ADAMTS6, IRF3, LVRN, NAT8, APOBEC3G, LIPI, SLC25A16, PSTPIP1, RAB6B, LLGL2, PVR, PCBP4, NLGN3, OR10P1, PITX2, LRRC55, CCDC183, BLOC1S6, GALT, RPS6, KRT20, LIN28B, PRR32, TKTL1, HNRNPA3, GRPEL1, ADH5, CRYBB3, HAS2, HCN2, ZNF84, SMYD1, WDR73, HACD2, SBK2, CAB39

Column: Table_1.xlsx-DEG_ATRX-Unnamed_105
Caption: study, we select the top 10, 20, 30, 50, 100, and 150 DERs (see **Supplementary Table 1**)  Click here for additional data file
Genes (74): PTH, TLL1, AZU1, LIPI, SEMA4D, CXCL8, CHMP4B, KIR2DS4, RFK, CTSZ, OR2B11, DYNLRB1, GCNT1, CD300LF, CRP, TPST1, MAP6, GLIS2, SAT2, TGFBR3L, SLC22A4, CACNB1, A1CF, OR10P1, DNAJC27, TUT7, GGTLC2, CAB39, RBM27, ARHGAP27, CALML4, PLTP, HAS2, KCNB1, GALT, YIF1B, CCDC149, SPACA4, SLC16A14, CCDC14, PTGR1, BLOC1S6, VAMP1, POU2F2, LINGO2, EIF3D, DTX3, SLC25A16, ZFP69, LRRC52, KISS1, SLC25A21, TAS1R1, PRMT3, CPSF4, CCDC54, SETBP1, RAB6B, NMNAT1, WDR73, PET100, SMAD7, NR1D1, FAM194C, HINT2, PCDHB7, FAM161B, BEX1, ZMYM1, DMAP1, MGST2, GRPEL1, ADGRL4, HCN2

Column: Table_1.xlsx-DEG_ATRX-Unnamed_106
Caption: study, we select the top 10, 20, 30, 50, 100, and 150 DERs (see **Supplementary Table 1**)  Click here for additional data file
Genes (61): TOMM20L, LIN28B, SLC15A3, MSS51, DYNLRB1, MAP6, PLXND1, CPSF4, PVR, EPHB6, CTSZ, MT1A, TP53INP2, PRR32, CCDC14, REM1, HNRNPA3, SLC36A1, MTUS1, SMYD5, SLC25A21, CACNB1, CPXCR1, ARHGAP27, PPP1R42, NAT8, DYM, MATR3, WDR17, KIR2DS4, PRICKLE3, CHFR, SYTL3, TP73, OTUD1, PRAMEF17, SLC36A2, SLC25A16, PTPRA, AZU1, H3-4, A1CF, WDR73, CMTR2, FABP12, MAP7D3, OPN1SW, GCNT1, ACAT1, LRRC55, KRT20, RBM27, SMAD7, SSNA1, CALML4, G6PC1, ADGRL4, TKTL1, PTH, TRPT1, RFK

Column: Table_1.xlsx-DEG_ATRX-Unnamed_107
Caption: study, we select the top 10, 20, 30, 50, 100, and 150 DERs (see **Supplementary Table 1**)  Click here for additional data file
Genes (71): KISS1, SLC35C1, CUL5, SMYD5, MELTF, FBXO40, VAMP1, COX8C, DNER, CTSZ, PHACTR3, GGTLC2, LIPI, TRPT1, MAP6, NIF3L1, MATR3, HAS2, CCDC122, OR51E2, RFK, PLTP, CD300LF, FABP12, KRABD5, SAT2, NAT8, DYNLRB1, MLN, G6PC2, SLC25A21, GK5, HNRNPA3, UBE2Q1, ADH5, CCDC14, CRP, KCNB1, PPP1R42, SLC16A14, CACNB1, TMEM132A, CALML4, G6PC1, SLC27A2, DYNC1I1, SEMA4D, SLC4A1, SHISA4, WDR73, LVRN, DTX3, OR10V1, SLC25A16, LLGL2, PCDHB7, GALT, GNA13, TGFBR3L, RBM27, PET100, CRYZL1, NLRC4, SLC15A3, APOBEC3G, NPAS3, YIF1B, PRICKLE3, PALM2AKAP2, STUB1, KIR2DS4

Column: Table_1.xlsx-DEG_ATRX-Unnamed_108
Caption: study, we select the top 10, 20, 30, 50, 100, and 150 DERs (see **Supplementary Table 1**)  Click here for additional data file
Genes (72): TGFBR3L, CLDN9, HS3ST3B1, G6PC1, RFK, CCT6A, AIPL1, BTBD6, MATR3, MAOB, RESP18, FABP12, HCN2, LAMB4, PLTP, COL24A1, KRT20, PRAMEF17, CBFA2T2, LCN1, ADH5, SDCBP2, PPP1R42, OR2B11, DNAI1, OR10V1, SLC25A21, SMPD1, AZU1, CUL5, GCG, SLC1A5, MLN, PITX2, TMEM132A, DYNLRB1, SLC25A16, SBK2, BEX1, VAMP1, REM1, INTS4, ZNF132, PTPRA, CIB2, ARMC2, LRRC52, CHFR, OR52W1, SDC2, KRABD5, KCNB1, ETDB, PSMF1, ABCC1, CEP55, NMNAT1, NAT8, CCDC54, DNER, ADGRL3, CACNB1, TAL2, SPTAN1, MAP6, PLXND1, TAS1R1, ARHGAP27, CMTR2, MOG, C18orf21, RBM27

Column: Table_1.xlsx-DEG_ATRX-Unnamed_109
Caption: study, we select the top 10, 20, 30, 50, 100, and 150 DERs (see **Supplementary Table 1**)  Click here for additional data file
Genes (61): SSNA1, TRPT1, DOK3, SLC36A2, GCNT1, UBE2Q1, CHMP4B, CLCN7, PRR32, CALML4, RMND1, TGFBR3L, RBM27, PRICKLE3, PSMF1, SAXO6, NLRC4, INTS4, GCG, SPACA4, CCT6A, G6PC2, LINGO2, OR52W1, RFK, ZNF195, KRT20, SMYD5, TRIB2, ZC2HC1A, SLC36A1, MELTF, OR10P1, MT1A, CYB5R2, SLC16A14, SLC25A16, ZFP69, MLN, MTUS1, LLGL2, FABP12, OTUD1, PET100, DHX30, PLTP, SLC25A21, A1CF, SBK2, HS3ST3B1, TGM4, KAZN, DYNLRB1, HAPSTR1, ARMC2, DYM, DNA2, PTH, PPP1R42, TMEM114, UBE2D2

Column: Table_1.xlsx-DEG_ATRX-Unnamed_110
Caption: study, we select the top 10, 20, 30, 50, 100, and 150 DERs (see **Supplementary Table 1**)  Click here for additional data file
Genes (70): HS3ST3B1, GCG, LCN1, WDR73, DOLPP1, KRT20, KAZN, DYNLRB1, LAMB4, CD300LF, SSNA1, YIF1B, DNAH5, DYM, BEX1, MAP6, SLC36A1, DNA2, SPACA4, RAB6B, ISG15, BLOC1S6, MLN, SLC15A3, CLCN7, RFK, SLC36A2, MTUS1, TRPT1, TLL1, H3-4, A1CF, CRYZL1, GALT, DYNC1I1, STUB1, TMEM132A, ADH5, SMYD1, IRF3, METTL8, HACD2, SLC25A16, PLTP, LCLAT1, LVRN, ALK, LIN28B, HNRNPA3, HMBS, NAT8, POU2F2, CCT6A, CCDC30, SLC16A14, COL24A1, PRR32, TKTL1, ABCC1, ARMC2, IRAK1BP1, AZU1, CTSZ, HAPSTR1, SEMA4D, PGP, PPP1R15B, FAM194C, HAS2, GCNT1

Column: Table_1.xlsx-DEG_ATRX-Unnamed_111
Caption: study, we select the top 10, 20, 30, 50, 100, and 150 DERs (see **Supplementary Table 1**)  Click here for additional data file
Genes (69): ARHGAP27, FABP12, ZNF84, HCN2, TPD52L3, ZNF680, CCDC14, LCN1, KRT20, OR52W1, MAPK13, MLN, FANCL, INTS4, RMND1, SLC15A3, LIPI, ZMYM1, GALK1, LIN28B, SLC16A14, FOS, TAS1R1, PCDHB7, ADGRL3, CABLES2, PPP1R12A, CUL5, PPP1R42, G6PC2, TP53INP2, PLEKHS1, CMTR2, CTSZ, CHFR, NSMCE2, MATR3, HAS2, AZU1, AIPL1, HNRNPA3, DHX30, TGFBR3L, RPS6, SLC25A21, REM1, CAPN12, PLXND1, NAA20, CD300LF, ADH5, DNAJC27, OTUD1, NLRC4, CCT6A, YIF1B, ABCC1, PLTP, SEMA4D, DPP6, OR10P1, DYM, BLOC1S6, UCKL1, SLC25A43, CPSF4, GCNT1, OR2B11, ADGRL4

Column: Table_1.xlsx-DEG_ATRX-Unnamed_112
Caption: study, we select the top 10, 20, 30, 50, 100, and 150 DERs (see **Supplementary Table 1**)  Click here for additional data file
Genes (75): ADGRL4, PVR, PITX2, RMND1, OR10V1, LLGL2, OR2B11, SPACA4, PPP1R42, HCN2, LIPI, COL24A1, PKP1, PSTPIP1, UBE2Q1, CMTR2, DYNC1I1, ACAT1, OR52W1, OPN1SW, MATR3, GGTLC2, THAP10, NMNAT1, MED1, SMYD1, PRICKLE3, PRMT3, CBFA2T2, H3-4, FOXF2, PHACTR3, LRRC55, HS3ST3B1, GALT, NAT8, WDR73, ZFP69, LVRN, TRIB2, NLGN3, DTX3, APOBEC3G, GK5, MLN, DNAI1, CALML4, OTUD1, CCDC54, LIN28B, RFK, AIPL1, MELTF, MYPOP, DYNLRB1, DNER, ZNF195, ZNF132, IRAK1BP1, FAM124A, PACC1, TAL2, SEMA4D, SLC36A2, MAP6, POU2F2, LCN1, MT1A, PET100, SAT2, ETDB, KISS1, HACD2, SLC25A21, YIF1B

Column: Table_1.xlsx-DEG_ATRX-Unnamed_113
Caption: study, we select the top 10, 20, 30, 50, 100, and 150 DERs (see **Supplementary Table 1**)  Click here for additional data file
Genes (71): LCN1, WDR73, EDDM3A, MAP6, HNRNPA3, CCDC54, SDC2, OR2B11, MATR3, PABPC1L2A, H3-4, ADGRL4, MTUS1, DYNC1I1, MELTF, APOBEC3G, UBE2Q1, SYTL3, INTS4, PGP, SLC36A2, ZNF132, FOS, KRT20, GCG, SPNS2, CYB5R2, SMYD5, MED1, CLDN9, SLC25A21, KIR2DS4, PLEKHS1, TGFBR3L, NAT8, EFNA1, AZU1, HCN2, PIH1D2, HACD2, GDPD1, CLCN7, KAZN, PATJ, LIN28B, CHFR, ACAT1, DYNLRB1, PTH, TNRC6A, SAT2, PLTP, FAM184B, PPP1R15B, INHBE, PRICKLE3, DNAJC27, RBM27, MROH9, HS3ST3B1, PSMF1, PTPRA, CRP, PRR32, CACNB1, SMAD7, PHACTR3, HAS2, TRIB2, PCDHB7, CCDC14

Column: Table_1.xlsx-DEG_ATRX-Unnamed_114
Caption: study, we select the top 10, 20, 30, 50, 100, and 150 DERs (see **Supplementary Table 1**)  Click here for additional data file
Genes (72): MED1, MTUS1, SAXO6, A1CF, GRPEL1, FOXL2NB, PLXND1, TRIB2, FOXF2, OR52W1, ARMC2, TMEM132A, REM1, YIF1B, ACAT1, PHACTR3, MELTF, TRPT1, VAMP1, AIPL1, KISS1, PLTP, PRKAB2, PPP1R42, DNA2, RFK, H3-4, CRP, MFAP1, MSS51, ALG6, CSTPP1, OR10P1, TAL2, KAZN, BLOC1S6, HAS2, ZNF248, ATAD3A, NAT8, GALT, ALK, ZFP69, LAMTOR1, GLIS2, PIH1D2, NAV1, SPACA4, COX8C, PRR32, DYNLRB1, PRICKLE3, SLC25A43, ADGRL4, UBE2Q1, ADH5, SLC15A3, HCN2, NSMCE2, SEMA4D, CLCN7, PTH, NLRC4, G6PC1, SLC16A11, PVR, MLN, GCG, CYB5R2, SDC2, GALK1, LIN28B

Column: Table_1.xlsx-DEG_ATRX-Unnamed_115
Caption: study, we select the top 10, 20, 30, 50, 100, and 150 DERs (see **Supplementary Table 1**)  Click here for additional data file
Genes (77): MAP6, TP53INP2, SLC15A3, MT1A, MGST2, AZU1, COL24A1, TGFBR3L, OR10P1, HAPSTR1, SAT2, CLCN7, CCT6A, FBXO40, SDC2, AIPL1, ZW10, RFK, PPP1R42, PALM2AKAP2, OTUD1, ZFP69, DNA2, G6PC1, SPACA4, APOBEC3G, MIX23, BLOC1S6, FGD5, PHACTR3, PLTP, PRR32, PRICKLE3, CIB2, DHX30, RPS6, DYNLRB1, ZNF195, NMNAT1, MED1, C20orf96, ZMYM1, NLRC4, SLC27A2, ADH5, OR52W1, LLGL2, PGGT1B, SLC1A5, CD300LF, NAT8, GCNT1, TLL1, CCDC14, HCN2, CX3CL1, HAS2, PRAMEF17, TKTL1, POU2F2, SLC25A16, PIH1D2, SLC16A14, LCN1, TMEM132A, ZNF84, GALT, SBK2, GGTLC2, PSMF1, ABCC1, DNAI1, CCDC149, OR10V1, GLB1L2, RAB6B, ANKIB1

Column: Table_1.xlsx-DEG_ATRX-Unnamed_116
Caption: study, we select the top 10, 20, 30, 50, 100, and 150 DERs (see **Supplementary Table 1**)  Click here for additional data file
Genes (73): FABP12, GLB1L2, TAL2, CLCN7, CMTR2, ADH5, HCN2, CACNG2, PITX2, CCDC149, SLC15A3, SLC16A14, DYNC1I1, KDM1A, H3-4, SLC1A5, CX3CL1, CD300LF, RFK, PRICKLE3, PEX5, TGM4, MAOB, CACNB1, MSS51, ZMYM1, MAP6, UBE2D2, CHMP4B, C20orf96, CCT6A, CTSZ, TLL1, NSMCE2, RESP18, POU2F2, TMEM115, MAPK13, CBFA2T2, SPNS2, CRP, GRPEL1, KIR2DS4, OTUD1, SPTAN1, TP53INP2, TMEM203, DNER, OR52W1, MATR3, ORAI2, PPP1R42, GALT, OR10P1, ABCC1, G6PC1, HAS2, ADGRL4, CCDC14, PLEKHS1, HACD2, TOMM20L, ZFP69, LIN28B, PVR, OR4L1, SCHIP1, CSTPP1, MELTF, CPSF4, OR10V1, EDDM3A, PLTP

Column: Table_1.xlsx-DEG_ATRX-Unnamed_117
Caption: study, we select the top 10, 20, 30, 50, 100, and 150 DERs (see **Supplementary Table 1**)  Click here for additional data file
Genes (72): KISS1, SYTL3, ADGRL3, OR2B11, LLGL2, HOXC12, MED1, CTSZ, OTUD1, CCT6A, TMEM132A, HS3ST3B1, C6orf89, SLC16A14, PACC1, PTH, OR10P1, PCDHB7, ZFP69, GGTLC2, ZNF248, CLCN7, PTPRA, PALM2AKAP2, GALT, RAB6B, DYNC1I1, PRMT3, CCDC54, SBK2, PLA2G4E, ZC2HC1A, TPD52L3, SLC15A3, ARMC2, ADGRL4, PVR, EDDM3A, STUB1, SORD, OR52W1, AIPL1, SLC25A43, H3-4, TGM4, ADH5, TRIB2, PLXND1, TLL1, DTX3, G6PC1, MELTF, ZNF132, STXBP2, LIPI, TNFRSF4, NLRC4, TKTL1, SMYD1, ACAT1, WDR73, FOXF2, KRT20, INTS4, LIN28B, FBXO40, RMND1, GEMIN5, DPP6, GDPD1, MLN, KAZN

Column: Table_1.xlsx-DEG_ATRX-Unnamed_118
Caption: study, we select the top 10, 20, 30, 50, 100, and 150 DERs (see **Supplementary Table 1**)  Click here for additional data file
Genes (71): TNRC6A, ADH5, SLC16A14, FABP12, FAM194C, MAP6, GCNT1, TAL2, SLC25A43, DYNLRB1, HAPSTR1, ISG15, NLGN3, ADAMTSL2, MSS51, DNAI1, OR10P1, HCN2, COL24A1, A1CF, SLC15A3, MOG, PGP, PLTP, PSMF1, TRPT1, LAMTOR1, KIR2DS4, NAV1, TPD52L3, DNA2, OR10V1, HACD2, RMND1, CD300LF, DPP6, C6orf89, HNRNPA3, TKTL1, EXTL3, KAZN, LCN1, FDPS, ARMC2, FAP, SBK2, CYB5R2, MROH9, COX8C, OR2B11, IRAK1BP1, OR51E2, GCG, GRPEL1, MT1A, ZC2HC1A, RBM27, GALT, SPANXA2, TP53INP2, LLGL2, PVR, CTSZ, LIN28B, ACAT1, TLL1, GM2A, SMYD5, STUB1, YIF1B, BEX1

Column: Table_1.xlsx-DEG_ATRX-Unnamed_119
Caption: study, we select the top 10, 20, 30, 50, 100, and 150 DERs (see **Supplementary Table 1**)  Click here for additional data file
Genes (72): SMPD1, OR10V1, APOBEC3G, DNER, HCN2, AZU1, ADGRL3, COL24A1, ADGRL4, ANKIB1, RBM27, PLTP, MAPK13, SPTAN1, TRIB2, ETDB, TLL1, CD300LF, PITX2, REM1, FDPS, PRICKLE3, VAMP1, PHACTR3, SLC16A14, MAP6, LCN1, SPANXA2, KRT20, RPS6, PRR32, ALK, SLC36A2, MROH9, SEMA4D, MT1A, UBE2Q1, LAMTOR1, KAZN, PPP1R42, CLCN7, YIF1B, A1CF, SLC25A21, CCDC54, OR4L1, CYB5R2, HAS2, SAXO6, PRMT3, LRRC52, SLC1A5, ABCC1, OTUD1, KDM1A, RAB6B, RMND1, CCT6A, TRPT1, PVR, DYNLRB1, ARHGAP27, HAPSTR1, CEP55, HMBS, SYTL3, DYNC1I1, OR10P1, SLC25A43, PCYT1A, LLGL2, MATR3

Column: Table_1.xlsx-DEG_ATRX-Unnamed_120
Caption: study, we select the top 10, 20, 30, 50, 100, and 150 DERs (see **Supplementary Table 1**)  Click here for additional data file
Genes (75): PLTP, PSMF1, TRPT1, TAL2, KRT20, MT1A, INTS4, PET100, GCG, LINGO2, CUL5, MTUS1, UBE2Q1, HAPSTR1, PRICKLE3, SLC25A16, HACD2, SLC36A2, SLC27A2, ACAT1, SEMA4D, CLK1, COL24A1, LLGL2, FOXF2, CACNB1, GALT, WDR73, AZU1, KRT222, CEP55, OPN1SW, DYM, PVR, ZFP69, SSR3, GOLGA8R, TGM4, KRABD5, SBK2, SLC1A5, IRAK1BP1, SLC15A3, CCT6A, PLEKHS1, HCN2, CLDN9, DYNC1I1, PGGT1B, MELTF, ESS2, CCDC149, KIR2DS4, RMND1, TLL1, DTX3, SLC25A43, RBM27, MATR3, HAS2, CMTR2, LAMTOR1, TGFBR3L, MYPOP, ABCC1, UBE2D2, KAZN, TRIB2, PPP1R42, HS3ST3B1, SETBP1, TMEM132A, OR7A17, SPANXA2, PITX2

Column: Table_1.xlsx-DEG_ATRX-Unnamed_121
Caption: study, we select the top 10, 20, 30, 50, 100, and 150 DERs (see **Supplementary Table 1**)  Click here for additional data file
Genes (66): SLC25A43, CCDC54, DYM, TRIB2, SLC25A16, TMEM115, C1orf74, G6PC1, ZW10, REM1, ETDB, ANKRD31, ADH5, ACAT1, PLTP, LINGO2, SPNS2, CLDN9, PITX2, TGFBR3L, DNER, POU2F2, SYTL3, MAP6, CMTR2, RMND1, SEMA4D, ZFP69, PRR32, RAB10, FOXF2, TPD52L3, ADGRL3, CCDC14, NUSAP1, GGTLC2, TRPT1, LIN28B, APOBEC3G, SMAD7, PSMF1, OR2B11, ANKIB1, FANCL, PHACTR3, GRPEL1, SMYD1, COL24A1, AIPL1, NAV1, KIR2DS4, KRABD5, DYNLRB1, AKNAD1, RNF167, PET100, HNRNPA3, MSS51, NAT8, RBM27, MLN, HCN2, MAOB, DNAI1, HAS2, PCBP4

Column: Table_1.xlsx-DEG_ATRX-Unnamed_122
Caption: study, we select the top 10, 20, 30, 50, 100, and 150 DERs (see **Supplementary Table 1**)  Click here for additional data file
Genes (74): SLC15A3, YIF1B, PGP, UBE2Q1, OR7A17, ARHGAP27, SPANXA2, CCDC54, CMTR2, OR10P1, TAL2, TUT7, CPSF4, HNRNPA3, PLXND1, SLC25A43, GCNT1, ALK, PEX5, KRABD5, ADGRL4, PTPRA, NLRC4, GALT, MATR3, ZFP69, MLN, CAB39, GK5, KDM1A, CLCN7, CHFR, NPAS3, A1CF, LVRN, SLC22A4, RESP18, HCN2, SBK2, RMND1, OR2B11, CBFA2T2, ESS2, PLEKHS1, FXYD7, DAGLA, PVR, GCG, DMAP1, FAM161B, FOXF2, INTS4, RAB6B, G6PC1, SEMA4D, SPNS2, APOBEC3G, CUL5, MELTF, BLOC1S6, KIR2DS4, PSMF1, LLGL2, FMO2, MAOB, LMO4, AZU1, TKTL1, RFK, HAPSTR1, KAZN, COL24A1, ADH5, TGM4

Column: Table_1.xlsx-DEG_ATRX-Unnamed_123
Caption: study, we select the top 10, 20, 30, 50, 100, and 150 DERs (see **Supplementary Table 1**)  Click here for additional data file
Genes (65): OR10P1, CHFR, SLC25A21, TAL2, PITX2, RMND1, SYTL3, MT1A, TLL1, VAMP1, NAV1, MLN, APOBEC3G, PCDHB7, SLC36A2, DYNC1I1, LIN28B, CHRDL2, MTUS1, AZU1, OR2B11, SLC15A3, RFK, PPP4R2, CTSZ, HAPSTR1, CRYZL1, GLB1L2, NMNAT1, FOXF2, KRT20, CYB5R2, CEP55, NAT8, PLTP, KIR2DS4, SMAD7, LLGL2, EVI2B, CCDC30, LVRN, LIPI, ANKIB1, CBFA2T2, ADH5, TRIB2, NLRC4, UBE2Q1, TMEM132A, IRAK1BP1, HCN2, SAXO6, AIPL1, ZFP69, RESP18, TMEM121, EIF3D, A1CF, SEMA4D, HAS2, PRMT3, HACD2, LRRC52, MYPOP, TPD52L3

Column: Table_1.xlsx-DEG_ATRX-Unnamed_124
Caption: study, we select the top 10, 20, 30, 50, 100, and 150 DERs (see **Supplementary Table 1**)  Click here for additional data file
Genes (76): TLL1, PTBP2, RMND1, EFCAB8, BEX1, APOBEC3G, MAP6, PALM2AKAP2, PEX5, MTUS1, CCDC54, LCN1, PHACTR3, TP53INP2, SYTL3, HMBS, HS3ST3B1, LIN28B, FABP12, SLC36A1, GGTLC2, KISS1, CD300LF, GALT, NMNAT1, OR52W1, DYNLRB1, KAZN, PRICKLE3, LRRC55, H3-4, GOLGA8R, TPD52L3, GRPEL1, CUL5, DNA2, ARK2N, WDR73, NAT8, TAL2, INTS4, RAB6B, SLC25A16, CCDC14, HAPSTR1, MLN, DHX30, ISG15, SEMA4D, DTX3, PITX2, RPS6, PLEKHS1, PSMF1, HACD2, PIH1D2, PRAMEF17, CD36, MSS51, ACAT1, OR2B11, FGD5, OTUD1, TRIB2, PLTP, MED1, POU2F2, HNRNPA3, CCDC122, CMTR2, A1CF, GLB1L2, PRR32, GNA13, FBXO40, CRYBB3

Column: Table_1.xlsx-DEG_ATRX-Unnamed_125
Caption: study, we select the top 10, 20, 30, 50, 100, and 150 DERs (see **Supplementary Table 1**)  Click here for additional data file
Genes (76): DHX30, KAZN, ZNF248, MS4A2, CSTPP1, MAP6, TPD52L3, TLL1, SMYD5, NSMCE2, DKK3, PITX2, GCG, ZNF132, EFCAB8, TOMM20L, CYB5R2, G6PC2, CALML4, TMEM132A, SLC15A3, IRAK1BP1, DOK3, CMTR2, OR10V1, POU2F2, AMBP, DOLPP1, DYNLRB1, CCDC183, CLCN7, CACNG2, CCDC14, HNRNPA3, TRPT1, G6PC1, UBE2Q1, DPP6, A1CF, KRABD5, OR52W1, PEX5, PTPRA, TKTL1, MTUS1, PHACTR3, LRRC55, APOBEC3G, ATP8B2, PKP1, FOXF2, CUL5, LINGO2, PLXND1, YIF1B, MAOB, HCN2, HAPSTR1, RBM27, MT1A, PSMF1, CX3CL1, CCDC149, TMCC3, PABPC1L2A, CBFA2T2, ESS2, BEX1, SMPD1, BLOC1S6, ADGRL4, WDR73, KISS1, SYTL3, AZU1, LMAN2L

Column: Table_1.xlsx-DEG_ATRX-Unnamed_126
Caption: study, we select the top 10, 20, 30, 50, 100, and 150 DERs (see **Supplementary Table 1**)  Click here for additional data file
Genes (73): GLB1L2, GID8, HAS2, CLK1, CCDC149, AKNAD1, G6PC2, MLN, KDM1A, SMYD1, CRYBB3, AZU1, FOXF2, SLC16A14, NAPB, PPP1R42, ARMC2, WDR73, MED1, SPANXA2, SBK2, CTSZ, FAM124A, PRICKLE3, TAL2, UBE2Q1, OR10V1, NAA35, PEX5, ADAMTSL2, TAS1R1, FABP12, LRRC55, FGD5, A1CF, TP73, GRPEL1, H3-4, MATR3, SLC25A43, LLGL2, TRPT1, ABCC1, CMTR2, ZNF132, TPD52L3, HNRNPA3, PLTP, HACD2, PAQR7, KRABD5, TMEM132A, CCDC122, RAB6B, CYB5R2, SLC25A16, ZNF195, CCT6A, MRGPRD, ADGRL4, CHFR, KAZN, SLC36A2, LCN1, CD300LF, TOMM20L, CCDC60, NAT8, PGGT1B, IRAK1BP1, C6orf89, PCDHB7, NLRC4

Column: Table_1.xlsx-DEG_ATRX-Unnamed_127
Caption: study, we select the top 10, 20, 30, 50, 100, and 150 DERs (see **Supplementary Table 1**)  Click here for additional data file
Genes (79): GCG, CCDC14, CLCN7, DYNLRB1, CBFA2T2, MED1, RAB6B, CMTR2, ALG6, SBK2, MLN, NSMCE2, LRRC55, DHX30, OR10V1, C6orf89, EXTL3, KIR2DS4, COL24A1, TSNARE1, RBM27, INTS4, MAOB, MAP6, LAMTOR1, STK31, PTH, NMNAT1, ADGRL4, G6PC1, PLEKHS1, STUB1, PPP1R42, SNU13, YIF1B, DOK3, RFK, OR2B11, OR10P1, HS3ST3B1, MTUS1, FABP12, ABCC1, HNRNPA3, WDR73, SLC25A21, PEX5, COX8C, LRRC52, UBE2Q1, CHLSN, CACNB1, PSMF1, OTUD1, STX1A, CCT6A, NLGN3, GCNT1, APOBEC3G, KRT20, OTUB1, TKTL1, CRP, DYM, SLC16A14, ATP8B2, C16orf90, CCDC54, KCNB1, ZNF195, SPTAN1, ADH5, TAL2, CABLES2, CTSZ, HAPSTR1, SLC1A5, HMBS, H3-4

Column: Table_1.xlsx-DEG_ATRX-Unnamed_128
Caption: study, we select the top 10, 20, 30, 50, 100, and 150 DERs (see **Supplementary Table 1**)  Click here for additional data file
Genes (79): PPP1R15B, RBM27, PITX2, VAMP1, CPSF4, PRR32, TP53INP2, A1CF, RMND1, GK5, TMEM121, ALK, INTS4, MED1, TOMM20L, MAP6, MSS51, WDR73, OR52W1, CACNB1, RAB6B, PET100, CCDC14, HS3ST3B1, CUL5, SLC25A21, OCEL1, AZU1, TMEM114, ATP8B2, HNRNPA3, GGTLC2, SLC25A43, LCN1, PHACTR3, GRPEL1, KRT20, FABP12, DYNC1I1, GLB1L2, MRPL30, OR7A17, KIR2DS4, OTUD1, CD300LF, ADGRL4, PC, ANKIB1, AIPL1, MTUS1, LRRC52, RESP18, RAB25, LINGO2, SLC27A2, CHMP4B, CHFR, CLCN7, LLGL2, ADHFE1, ARHGAP27, PPP1R42, TMEM132A, HAPSTR1, TAL2, TGFBR3L, LIN28B, GCG, MLN, UBE2Q1, TLL1, MT1A, ARK2N, EFNA1, COL24A1, SETBP1, PEX5, CABLES2, IRF3

Column: Table_1.xlsx-DEG_ATRX-Unnamed_129
Caption: study, we select the top 10, 20, 30, 50, 100, and 150 DERs (see **Supplementary Table 1**)  Click here for additional data file
Genes (74): NPAS3, CMTR2, HNRNPA3, GALK1, CD300LF, LCN1, SMPD1, OR2B11, INTS4, PLXND1, MATR3, SPTAN1, LRRC55, LLGL2, ABCC1, MT1A, FBXO4, CHFR, SPNS2, ARHGAP27, BPNT1, CCT6A, CAB39, CUL5, NSMCE2, FGD5, MROH9, TPST1, EFCAB8, KRT222, CLCN7, MYPOP, TMEM121, TKTL1, MLN, CPSF4, APOBEC3G, TPD52L3, COL24A1, DNAJC27, ADH5, YIF1B, PATJ, ALK, SEMA4D, SLC25A16, RPS6, GCNT1, ITFG2, PTH, GLB1L2, TOMM20L, DNA2, ZMYM1, CTSZ, POU2F2, MAP6, PEX5, HS3ST3B1, TLL1, FGF10, DOK3, OR52W1, NMNAT1, PSMF1, PGGT1B, PRR32, RAB6B, ADGRL4, FABP12, AZU1, PIH1D2, PRMT3, ZNF132

Column: Table_1.xlsx-DEG_ATRX-Unnamed_130
Caption: study, we select the top 10, 20, 30, 50, 100, and 150 DERs (see **Supplementary Table 1**)  Click here for additional data file
Genes (78): RPS6, INTS4, PLEKHS1, SLFN12L, LIN28B, RAB6B, CPEB1, KRABD5, CABLES2, PLXND1, ZNF195, NMNAT1, TLL1, PVR, PRICKLE3, TKTL1, OR10P1, A1CF, PGP, SBK2, GALT, OR2B11, TAS1R1, NAT8, TRPT1, FGF10, HS3ST3B1, CUL5, GGTLC2, ABCC1, SLC22A4, LAMTOR1, SLC25A21, DYM, IRF3, PCDHB7, ST8SIA2, RAMP2, H3-4, IRAK1BP1, CCDC183, KDM1A, MLN, DKK3, FDPS, ARHGAP27, PSMF1, GRPEL1, ALK, WDR73, TMEM212, TMEM114, VAMP1, ZFP69, CMTR2, HAPSTR1, SLC16A14, G6PC2, AZU1, PLTP, CTSZ, CEP55, OR52W1, HNRNPA3, PTPRA, CCDC149, CBFA2T2, RMND1, G6PC1, CCDC14, SEMA4D, HAS2, TANGO2, TGM4, TAL2, AIPL1, DNAJC27, STX1A
